Gene lists read by software from the paper's tables and supplementary files (Rummagene). Names were converted to human gene symbols, whatever the organism studied; row order is not kept.

Genes (18): AAGAB, ABLIM1, ATG16L1, CNOT4, DNAJC1, EIF2AK3, FBXO46, FOXO3, LENG1, PHF23, RAD51AP1, RASSF6, RC3H1, SLC43A1, SLC7A6OS, SNAPC4, SNX15, STX16
Column: ADVS-12-2409513.nxml-Table_1-Gene_name

Paper: PMC11905072
